Gene lists read by software from the paper's tables and supplementary files (Rummagene). Names were converted to human gene symbols, whatever the organism studied; row order is not kept.

Genes (11): HSP90AA1, HSP90AB1, HSPA1B, HSPA4, HSPA5, HSPA8, HSPA9, HSPB1, HSPD1, HSPE1, TRAP1
Column: Table_3.DOCX-0-Gene_name
Caption: HspA5, HspB1, HspE1, HspD1, HspA1B, HspA8, HspA9, and HspA4 identified in breast cancer tissue (**Table S3**)  Hsp family members upregulated in breast cancer tissue  Click here for additional data file

Paper: PMC6930179
